Paper: PMC8554306
Source: Rummagene, which extracts columns of genes from supplementary tables. Genes are given as human symbols even where the study used another organism, and not in the table's order.

Column: fimmu-12-740548.nxml--DAMPs
Caption: inflammatory response via the TLR/NF-κB pathway but are still in need of further verification. **Table 1**  A list of some of the reported studies that have shown the presence of DAMPs within EVsHMGB1ExosomeHSP60, HSP70 and HSP90HSP70HSP60 and HSP70HSP90HSP90αAlpha crystalline and HSP22S100A9S100A7AS100A5S100A12S100A4
Genes (7): HMGB1, HSPA1A, S100A12, S100A4, S100A5, S100A7A, S100A9
